Paper: PMC13564429
Source: Rummagene, which extracts columns of genes from supplementary tables. Genes are given as human symbols even where the study used another organism, and not in the table's order.

Column: ja6c08409_si_002.pdf-7-Raf1
Genes (9): FYN, RIPK3, FLT3, FGFR2, FGFR4, FGFR3, SRC, FGFR1, PLK4
